Paper: PMC8111328
Gene lists read by software from the paper's tables and supplementary files (Rummagene). Names were converted to human gene symbols, whatever the organism studied; row order is not kept.

Column: supplementary_table_1.xlsx-Blad1-Unnamed_4
Caption: Supplementary Table 1. Detailed information of all coding somatic variants in the pediatric PTC cohort
Genes (100): NUB1, KMT2C, C4A, GOLGA6L9, AKNA, IMP3, CPB1, NHSL3, GOLGA6L22, PKHD1L1, DHX34, ZC3H12B, OR51A4, PRSS3, C11orf21, GOLGA6L10, OR5H1, PRAMEF11, FOXD4L3, MLLT1, LCOR, TAS2R30, DHRS4, ANKRD36, RCC1L, PDE4DIP, SIX2, WDR7, RLIM, NBPF10, GGT1, OTUD1, NEB, NOMO3, TCHH, BRAF, VPS13B, HLA-DRB5, CFAP99, MROH9, HRNR, PARG, FLG, OR10G2, RASA4, CNTNAP3B, SKOR2, MUC4, ANKRD30B, POTEG, AHNAK2, GDF7, ETAA1, LMNA, NPIPA5, GYG2, GYPC, DDX11, OR4C3, PARP4, ZNF71, RAPGEF1, ZNF57, AQP12A, EMB, HCAR3, NBPF20, GLI2, ADGRL2, GSTM5, KDM6B, ROCK1, LILRA1, FOXD4, SLC9B1, NPIPB11, HLA-DRB1, ERMAP, PNMA3, APOBEC3B, ZNF865, OR11H12, SCAF11, TNR, FCGBP, NBPF19, COX15, NACAD, ARMCX4, SPATA31F1, ESPN, POM121C, GOLGA6L1, TMEM201, FAM47C, LGALS9C, HLA-B, HECTD4, HLA-C, CNTN5

Column: supplementary_table_1.xlsx-Blad1-Unnamed_5
Caption: Supplementary Table 1. Detailed information of all coding somatic variants in the pediatric PTC cohort
Genes (101): SPMIP1, CNTN5, ESPN, WDR7, HLA-DRB1, HLA-B, LCOR, GOLGA6L22, OR10G2, FCGBP, HLA-C, GYPC, CFAP99, ZC3H12B, NUB1, FOXD4L3, TMEM201, RLIM, PRAMEF11, NBPF10, LILRA1, HRNR, TCHH, AKNA, VPS13B, PARG, GDF7, NEB, OR51A4, MUC4, GSTM5, KDM6B, SLC9B1, CPB1, APOBEC3B, C4A, PNMA3, RASA4, COX15, ANKRD30B, NBPF20, POM121C, SPATA31F1, SCAF11, FLG, RCC1L, FOXD4, OR11H12, ARMCX4, GGT1, PKHD1L1, AHNAK2, NACAD, SIX2, NPIPB11, ADGRL2, MLLT1, LMNA, OR5H1, NOMO3, DHX34, AQP12A, CNTNAP3B, NBPF19, IMP3, GOLGA6L1, EMB, BRAF, HECTD4, LGALS9C, MROH9, GOLGA6L9, DDX11, ZNF57, OR4C3, NHSL3, DHRS4, SKOR2, NPIPA5, KMT2C, C11orf21, ZNF865, ROCK1, GYG2, ERMAP, PRSS3, PARP4, HLA-DRB5, OTUD1, RAPGEF1, POTEG, TNR, ETAA1, PDE4DIP, FAM47C, ZNF71, ANKRD36, GOLGA6L10, HCAR3, TAS2R30, GLI2
